Source: Rummagene, which extracts columns of genes from supplementary tables. Genes are given as human symbols even where the study used another organism, and not in the table's order.

Genes (30): AGER, ARNT, BTNL2, C2, CCHCR1, CFB, CGREF1, CNTF, CYP21A2, ITK, KMT2D, LTB, MAP3K6, MICA, MICB, MMS19, MX1, NOTCH4, PHRF1, PSMB8, PSMB9, RORA, SLC5A6, SULT1A2, TNFSF8, TNPO3, TNXB, TPM1, UBE2L3, YDJC
Column: ART-77-212-s001.pdf-1-MSH5

Genes (34): AGER, BTNL2, C2, CCHCR1, CFB, COL11A2, CYP21A2, DDR1, HLA-A, HLA-B, HLA-C, HLA-DOA, HLA-DOB, HLA-DPB1, HLA-DQA1, HLA-DQA2, HLA-DQB1, HLA-DQB2, HLA-DRA, HLA-DRB1, IRF5, LTA, MICA, MICB, MSH5, NCF2, NCR3, NOTCH4, PSMB9, TAP1, TAP2, TNPO3, TNXB, TSBP1
Column: ART-77-212-s003.xlsx-Table_S2-Unnamed_3

Genes (46): AGER, ARNT, BTNL2, C2, CCHCR1, CFB, CGREF1, CNTF, CYP21A2, ETS1, HLA-B, HLA-C, HLA-DOB, HLA-DPA1, HLA-DPB1, HLA-DQA1, HLA-DQA2, HLA-DQB2, HLA-DRB5, IRF5, ITK, KMT2D, LTB, MAP3K6, MICA, MICB, MMS19, MSH5, MX1, NOTCH4, PHRF1, PSMB8, PSMB9, RORA, SH2B3, SLC5A6, SULT1A2, TAF11, TNFSF15, TNFSF8, TNPO3, TNXB, TPM1, UBE2L3, UBTD1, YDJC
Column: ART-77-212-s003.xlsx-Table_S3-Unnamed_1

Genes (60): AGER, BLK, BTNL2, C2, CCHCR1, CFB, COL11A2, CYP21A2, DDR1, DEF6, GALNT14, GATA4, HLA-A, HLA-B, HLA-C, HLA-DOA, HLA-DOB, HLA-DPA1, HLA-DPB1, HLA-DQA1, HLA-DQA2, HLA-DQB1, HLA-DQB2, HLA-DRA, HLA-DRB1, HLA-DRB5, HLA-E, IL17RB, IRF5, ITK, KMT2D, LRRC18, LTA, LTB, MAP2K5, MICA, MICB, MSH5, NCR3, NFATC2IP, NOTCH4, PHRF1, PPP3CA, PSMB8, PSMB9, SCHIP1, SH2B3, SLC5A1, STAT4, SULT1A2, TAF11, TAP2, TNF, TNFSF15, TNFSF8, TNPO3, TNXB, TYK2, UBE2L3, YDJC
Column: ART-77-212-s003.xlsx-Table_S4-Unnamed_1

Genes (38): AGER, BTNL2, C2, CCHCR1, CFB, CXCL5, CYP21A2, HLA-B, HLA-C, HLA-DOB, HLA-DPA1, HLA-DPB1, HLA-DQA1, HLA-DQA2, HLA-DQB1, HLA-DQB2, HLA-DRB5, IL17REL, IRF5, ISG15, JUN, LTB, MAP3K6, MICA, MICB, MSH5, NOTCH4, PRM3, PSMB8, PSMB9, RXRA, SLC5A6, TAF11, TH, TNFSF15, TNXB, TOGARAM2, YDJC
Column: ART-77-212-s003.xlsx-Table_S5-Unnamed_1

Genes (39): AGER, BTNL2, C2, CCHCR1, CFB, COL6A1, CXCL5, CYP21A2, HLA-B, HLA-C, HLA-DOB, HLA-DPA1, HLA-DPB1, HLA-DQA1, HLA-DQA2, HLA-DQB1, HLA-DQB2, HLA-DRB5, IL17REL, IRF5, ISG15, JUN, LTB, MAP3K6, MICA, MICB, MSH5, NOTCH4, PRM3, PSMB8, PSMB9, RXRA, SLC5A6, TAF11, TH, TNFSF15, TNXB, TOGARAM2, YDJC
Column: ART-77-212-s003.xlsx-Table_S6-Unnamed_1

Genes (44): AGER, BRDT, BTNL2, C2, CCHCR1, CDKN2A, CEP131, CFB, COL6A1, CX3CL1, CXCL5, CYP21A2, DUSP1, ETS1, FLT4, GNA13, HLA-B, HLA-C, HLA-DOB, HLA-DPB1, HLA-DQA1, HLA-DQA2, HLA-DQB2, HLA-DRB5, IL17REL, IRF5, ISG15, JUN, LSP1, LTB, MICA, MSH5, NECTIN2, PRKCZ, PRM3, PSMB8, PSMB9, RXRA, TCF7, TH, TNXB, TOGARAM2, UBE2L3, YDJC
Column: ART-77-212-s003.xlsx-Table_S7-Unnamed_1; ART-77-212-s003.xlsx-Table_S8-Unnamed_1

Paper: PMC11782108
